Source: Rummagene, which extracts columns of genes from supplementary tables. Genes are given as human symbols even where the study used another organism, and not in the table's order.

Genes (23): CXCL10, CD36, PPARG, RORA, MMP9, IL2RA, RIGI, IL33R, S100A4, CCL23, ITGA2, TLR8, ISG15, SIGLEC1, CD14, TREM1, TGFB2, CD200, SLC11A1, LCN2, CD163, CCR1, MS4A2
Column: sj-docx-1-tct-10.1177_15330338241285158.docx-3-Gene

Paper: PMC11489943
